Gene lists read by software from the paper's tables and supplementary files (Rummagene). Names were converted to human gene symbols, whatever the organism studied; row order is not kept.

Genes (9): DGAT2, RAB15, THRSP, GPX1, KLHL40, MT-ATP8, IGF2, MT-ND1, LDHB
Column: mmc2.xlsx-Table_S3-Table_S3_Fourteen_genes_with_significant_differences_in_both_adipose_tissue_and_muscle_of_Laiwu_and_Duroc

Paper: PMC11101945
